Paper: PMC13319458 (part 1 of 2)
Gene lists read by software from the paper's tables and supplementary files (Rummagene). Names were converted to human gene symbols, whatever the organism studied; row order is not kept.

Column: 41467_2026_72130_MOESM7_ESM.xlsx-Macula_Enriched-BC
Genes (106): PCP4 CDH9 DMD ADCY1 NALCN SAMD12 CRYAB ADAMTS20 SAMD3 SEMA3E SNCG ICA1 NPVF EPHA5 DNAH14 KCNH7 CDH8 ASIC2 GREM2 NPAS3 COL19A1 SGCD TAFA5 TSHZ2 PBX3 HMGCLL1 TCERG1L GLRA1 WFDC1 SORCS3 FGF12 FRMPD4 GNG3 RBMS3 GAP43 PID1 RAP1GAP2 SCG2 HS3ST4 DPP6 BEND6 PXDNL PRKAG2 ADAMTS16 ROBO2 ARL17B RD3L ARHGAP6 MYT1L KCNIP4 NEFM GSTO2 HERC6 SPATS2L SLC35F4 TP53I11 CDH22 RYR2 SNTG1 AMPD3 EBF1 LRRN2 RAB27B RTN1 CABP1 SPHKAP SATB2 EPHB1 HS3ST2 SHISA6 NDST3 EPB41L3 AHR ZMAT4 SDC2 PRMT8 CNTN6 ZDHHC14 LHFPL6 SLC7A14 LRRTM4 PPARGC1B KAZN ARHGAP20 KCNG4 NEFL CFAP299 PTPN3 PDE3A TENT5A PDE6H RALYL MCUB SYNDIG1 NMNAT2 CACNA1D GNGT1 NAALADL2 RBFOX1 RELN DLGAP2 CACNA2D3 PLCB1 MEOX2 TENM1 NXPH2

Column: 41467_2026_72130_MOESM7_ESM.xlsx-HC_Location_Model-gene_short_name
Genes (1211): LHFPL6 PDE3A PHF21A ASTN2 EPHA3 SLC44A5 ECH1 MTX2 RNFT2 SYT7 APPL2 IGSF9B NXPH1 NFASC TLE4 EBP ITGB8 TMSB10 BLOC1S1 RAB4B TRAPPC3 EEF1A2 MAP3K13 CBFA2T2 RPS14 KANSL1L CAMSAP1 KATNAL1 MRPS21 PCSK5 ST8SIA4 NLGN4Y HIPK2 CABP1 CDKL5 NDUFAF2 PRMT1 UQCR10 FAM222B NAA40 SYNE1 SLC67A2 SAMTOR CRIM1 PLCXD2 TLN2 MYEF2 DYNLRB1 COPE RORA SNX32 HMGB2 CD47 MYO10 GNAO1 MAB21L1 PLA2R1 SPCS1 LNPK CHRDL1 XPO7 PSMB6 IER5L MDH2 NFIC ARRDC3 C2CD5 STON2 THSD7B BCO2 UBE2E3 MED12L CFTR WSB1 PTGFR SNCG VCAN VSX1 MSANTD4 GRPR EBF1 HDHD5 DLG5 ELMOD1 FABP5 DGKI RTN4RL1 ATP6V1F TXNDC16 TSPAN5 SEPTIN6 UBC MAP1LC3B2 SORL1 JAZF1 DCHS2 ARHGAP44 CUX2 PTPRT FAM222A NIPAL2 ZNF43 H3-3A KCNJ6 RDH10 IQCJ-SCHIP1 PSMD9 AKR1B1 NSG2 SLC39A10 DENND4A ASMTL CSMD1 MAP2 SULT1A1 PROX1 KDM6A SNCA DPYSL3 KCNN3 FGD6 ROBO1 ALDH1A1 RHBDL3 PCM1 LRP6 NF1 RARB AK4 MT-ND3 CCDC141 PTPRD ZFC3H1 GRB10 LRP1B H1-3 ATE1 ERC2 DNM2 KIF16B PDE10A PRKAR1A CMYA5 DAPL1 CACNA2D1 PEX5L RPL4 ARMH4 AP2M1 MAP3K1 TBX5 PPM1A BMAL1 RASA1 ZBTB4 DDAH1 L1CAM TENM2 TRPM3 ZNF516 SYNE2 DOCK10 ANXA2 PIK3CA TRIM36 SUMO2 GPX4 JAK1 ANKRD36 MDK NDRG1 AKIRIN1 EZH2 IL7 CLASP2 SEPTIN4 MTCL1 PCP2 PCOLCE2 DENND2A GNB3 LNP1 TRIO DBI DCLK2 FTH1 CDH2 SHISAL2A PFKP LMNB1 SHTN1 YTHDC1 CYP1B1 SGMS2 CRX MT-CO3 CHD1 SCG5 EGR1 EMSY RUNDC3B P2RY14 PRUNE2 NMNAT2 PCSK7 STK24 ATP5MC3 EGFR SH3TC1 POU6F2 HS3ST3A1 GPHN MADD ABLIM2 CERS6 STK32B H2BC21 CALM1 ATP2B2 RPS4Y1 POU2F2 MACROD2 CHST8 TUNAR GSTP1 TMX4 PTPN4 MTCL3 PDGFRA PRRC1 AIG1 CNTN5 GUK1 RYR3 KTN1 TCF4 DACH1 MAP3K5 CNTNAP2 TMEM200A PDZK1 TMEM51 RASSF8 KMT2C GRIK1 ROCK2 UQCRH AKAP6 GAPDH RIMS1 BEX3 PHLDB2 TCF25 EIF4A2 TTLL7 USP3 LAMP5 E2F3 MAP4K5 MAP4K3 ZFPM2 FBLN1 NCK2 HMCN1 TET2 CAMK2D GJA10 RFX3 IL17RA SEMA3A SNTG2 PITPNM2 NEFM TMEM59L STX3 ONECUT2 PITPNC1 APAF1 HFM1 MYL12B TMPO PSMA4 PRRC2C SRSF6 FAM107B RBFOX1 CHMP2A ZIC1 TAP1 DRAP1 AKAP13 EIF4A1 TNFRSF19 PLEKHA6 CLPP PDE3B ZNF704 EPB41L3 CERCAM PSMB3 ATF7IP RNASEK SLC6A11 PDE4A POMP QPCT TIAM1 KIAA1217 PDZD2 ASIC2 ATP5MK ARIH1 HSPA12A FDFT1 KCNC2 NDUFB11 CACNG8 PRDM13 HOOK1 VGLL4 PHTF1 TOM1L2 SOX5 DMTF1 TMEFF2 RPL15 YWHAB YPEL2 TUBA1B GTF2IRD1 SEZ6L2 RPL28 BEGAIN DLGAP2 NDUFB2 HSPA8 EPC1 PTF1A TMEM117 HK1 ENO2 GLYATL2 MEGF11 ZNF586 ITGB5 ACAP2 SMARCA5 TAGLN3 PGAP1 CDC42BPA USP9Y CMTM6 CTTNBP2 DENND1B TJP2 ARGLU1 VEGFA SMAD4 CACNB2 C1orf159 TLE3 PTPRN EXOG CEP170 CACNA2D3 MAP1B BEND6 CDH4 PCDH15 CSRNP3 MYL6 CAVIN4 NDUFS6 LNPEP ARHGAP29 MT-ND1 DCLK1 ASAP1 TMSB15B SHANK2 SAT1 SLC22A17 ARHGAP28 CELF4 KLHL5 ATP2B1 ATP5PD C1orf122 SEC11C GRIA3 HES1 KDM5D SUCLG2 ADAM11 ACOT7 CSGALNACT1 NCAN POLR2G RPL6 CRYAB LEMD3 UBB FBH1 NDUFS7 TFAP2B COL6A6 KLF7 PLEKHA8 KCND2 ARID1B GABRB3 HIP1 CNTN3 RAP1GAP IGF1R KLF12 SPTBN4 AK1 RPLP0 MIF LRBA TBC1D19 DOCK3 UBE2K SLC2A11 KCNG3 YPEL1 C14orf39 BCL11A COX8A CELF2 PLPPR1 HIBADH UCHL1 NCKAP5 NAV3 FAM78B FOS PCCB RAD21 SNX29 ATP5IF1 SKAP2 HS6ST3 ELOB PEBP1 CSMD2 PDS5B KIF2A SANBR GRK4 AURKAIP1 TRIM67 NEFL EFNA5 COL27A1 SEC61A2 SPRED2 ANKRD10 MYCBP2 RAB11FIP4 TET1 CLCN3 ETNK1 RPL7A VAV3 PRDM6 SAMD12 NALCN SLC29A4 BMAL2 SMARCA4 IGFBP4 SEZ6L CECR2 GRM7 SLIT2 PAK3 CRTC1 NHS HMX1 XRN1 PLOD2 PRELID2 PUM2 TCF12 CASZ1 ME1 UQCRQ GRHL1 ASXL3 BBS9 ATP5MC2 MBD5 RAB27B PDE6H TUBB2A PLD3 APC IGSF10 NSMCE4A GAS7 PPP1R16B COL9A1 R3HDM1 TSPAN18 SNAPC1 OLFM3 DYNC2H1 ARHGAP32 XRRA1 DNAH14 ZNF84 RPL10 PAN3 GALNT17 SLC4A5 PTPRF LRRN2 KANSL1 LY6H FAM13C UNC13A MAGED2 PARK7 ERBB4 PSMB1 ARL4C UQCR11 NME2 ZSCAN9 THSD7A NDUFA1 CBLB SAP30 FJX1 RAPGEF4 SIPA1L3 TLL1 EPHB1 RPSA LRP8 UNC5D PPIA BLTP1 EFCAB7 KCNN1 EEF1G CACNG2 DNAH11 ABCA12 DAP3 FAM135A FNBP1L KIDINS220 MED13L NDUFA11 PDGFD TMED10 AAMDC MAP7D2 NAV2 DPYD PRDX5 NDUFS5 CD58 PPIP5K2 FRRS1L NME1 ISLR2 PTPRJ ARL2 LHPP CACNG3 PPP1R1A RPS6KA2 TTC21B INA SLC7A14 CRB1 ABLIM1 PAK1 IL17RD RAP1GAP2 GABARAPL2 MAF NR2F1 TRPC5 GRID2 KDM1A AUH APBB2 DCC PHACTR1 OTX2 PPP2R3A ATP5F1A SH3RF2 ENOX1 MAPK8 PDE8B MTUS1 KCNQ3 PRAG1 VOPP1 ADAMTS18 SPOCK1 DEAF1 ARID4B PDE1C EEF1A1 CDH13 STAG1 PRKCA CLTB DDX5 SLC23A2 SEMA4D TOM1L1 STC2 CALCRL HINT1 NOS1AP MALT1 HLTF PPFIA2 IFT25 CHCHD2 PTPRG RBP1 ATP5F1E ZFHX4 ARAP3 ZBTB20 CEP85L FHIT PHF14 CCND1 PLEKHD1 NPAS3 CD63 ESYT2 LPCAT3 YWHAE LARP1 TMSB4X NRP1 C1QL1 KCNJ3 SLC25A24 SOD1 DLC1 PLCB4 PCMTD1 MAP4K4 SH3RF3 COXFA4 PLXDC2 LPL MSH6 APBA1 KIAA1958 FSD1L SOSTDC1 LHFPL2 OPA1 ORC4 CADM1 SEC61B LRP2 DPP6 PPARGC1B PALM2AKAP2 RGS17 GNG4 MCC TMEM132A TMEM200C PUM1 SLIT1 SCRG1 COX4I1 SEPTIN8 TSBP1 H4C3 NLGN4X HNRNPA1 COCH ARHGAP12 CCSER1 VTN PSMC4 PCBP4 LAMTOR4 RET LCOR FAT3 GAREM1 ATOSA DSP NRXN2 COL11A1 ARHGAP26 RAN CLVS2 BAHCC1 CACNA1C ZNF302 KMT2A BNIP3 FMN1 VAMP2 CLEC2L H1-2 BCL6 BEX5 DOCK11 ANO4 CACNA1D EEF2 DDIT4 HTRA1 GPI FZD3 SLC24A2 EMB BARHL2 DYNLL1 CHKA OTUD7A NRL TENM3 EXOC6B AAK1 EIF4G3 MGARP RAI14 GRIA1 GPR158 DLGAP4 SV2A RICTOR DLGAP1 KLHL24 NPL GAB2 PCCA ATOH7 DOCK4 ANXA11 ONECUT1 EPHA7 FZD1 BRIP1 SINHCAF UBE2D2 FSTL4 CBR4 SH3KBP1 DDR1 WDR86 LGR4 CFAP20DC NUP210 GRAMD1B PIAS1 SENP7 ATP5PF KCNN2 GRK3 PALLD CDH8 SRSF7 BRWD1 PNRC1 SHPRH TPD52 PCDH9 BTG1 KCNK1 MARK4 TUBB4B CKB ULK4 CYCS RBP3 OPCML EPHA5 TENM4 RABGEF1 NAALAD2 VASH1 MT-CYB EDF1 FBXL7 ZNF254 ANKRD36B FCHSD1 UBASH3B SNCAIP SEC62 NDUFA8 LRRC49 PHF3 MSI2 FAM20A ZC2HC1A TRPC1 PLXNA4 PSD3 JUN CD9 BEX1 TBL1X GRIA2 GNAT1 NRXN1 MT-CO1 RALGAPA2 EPHA6 HMGB1 MITF TRIM24 STAU2 CXXC5 IRX6 PLN SORBS1 NACA RPS29 CASTOR2 UQCC2 GALNT13 TNKS PKNOX2 CDON SPON1 GRIA4 SNX8 ENAH TMEFF1 MAPK10 KALRN DKK2 RAB11A SFMBT2 ADGRG7 SCD5 ZNF91 SOX11 DAB1 VDAC3 KCNMA1 CLMN KIAA1671 NOL4 MTCH1 ZBTB38 C1QTNF7 PNKD TTN KLHL1 NUCLEOLIN SH3BP4 ZEB1 NRIP1 NES PCDH11Y BCL11B COL13A1 ELAVL2 CEP41 MT-ATP6 SLC35F3 GPM6A UHRF2 GMDS PTPRM SMPD3 PTPRB ZEB2 TOP2B SOBP GRM8 OSBPL8 CCDC28B SH3D19 SEMA5A PHYHIPL TNR ARID2 ENO1 TMEM45A FTL KCND3 EEF1B2 DNAJC6 PRICKLE2 QTRT1 LSAMP RETREG1 MT-ND4 MT-ND5 PSIP1 TSHZ2 NCAM1 EIPR1 EML6 BCAT1 GNAL PTMA SLC35F5 CHD5 RPS6 ZFP36L2 AUTS2 NDUFA13 TRAF3 PLEKHG1 HBS1L NR1D1 FRMD4A PRKD1 HS6ST1 GATAD2A HIF3A CHRNA4 ANK3 SEPTIN7 HK2 PGM2L1 PTPN12 COX14 PCP4 UBL5 DOC2B RBBP8 CDC14B XYLB UNC119 STK10 NECTIN3 SLC5A8 PSMB5 KCNQ5 NBEA ATP11A ATP6V0C NRIP3 ZNF98 EFNB2 RPL3 MACROH2A1 UTY PCSK1N SLC2A13 CNOT2 KLHL32 ARHGEF12 AHR ESRRG ETFA MRPL20 MTUS2 MPPED2 CMC2 ATP5F1B NRG3 RYR2 CRTAC1 OSBPL10 GDI1 PRDX1 PDGFC CAMK1D SH3GL3 TRIB1 ATP8A2 PELI1 CEP95 TARBP1 EDIL3 HS3ST3B1 PHIP TBCB MAMLD1 GNAZ NAIP ATXN7L1 LRRC7 RNF157 RASA3 MEGF10 ATP5MJ SIX6 HIVEP2 RERE LAMTOR5 SLCO1C1 CACHD1 ANKRD36C NDUFS8 GNG2 PHPT1 GNG3 HLCS ANKRD29 PHF20L1 HCRTR2 AK9 REPS2 CAMK2B AKAP9 FABP7 PABPC1 RPS26 PDLIM5 SYT4 TNRC6A WWC2 NKAIN4 AHRR SAMD3 SLC16A3 FILIP1L TXNIP LPP ADAMTS17 ST3GAL5 CCNC RAPGEF2 ZNF208 SPAG9 FAM162A EPB41L4B DIP2C MIB1 DDX3X PWWP3A STAG2 EIF3K SERF2 H1-4 TIGAR HSBP1 TEX9 PIP5K1A SCRT2 LIN28B CPNE4 SLC7A6 TMA7 ZNF428 PAXBP1 MT-ND2 SMIM7 PPP2R2B BSCL2 OAZ1 CACNG7 PPM1H ID2 IGFBP2 ADGRB3 SDK1 HNRNPU ZFR2 TCERG1L SLC25A5 ADAM19 LRRTM4 ELAPOR2 NPAS2 GPR85 MSH4 SUSD4 EFCAB13 NR3C1 SMAD9 PRDX2 CNTNAP5 APLF MINDY2 CALB1 VSTM2L ATF2 ZDHHC14 GNAI1 PHC2 NFIA CDH12 GRK5 MUC19 SELENOW SIPA1L1 PDK1 SHISA6 NIPBL FRMPD4 DUSP16 CALM2 MCF2L2 KCNG2 NDUFB8 PFDN5 VPS28 PAFAH1B3 MRFAP1 CPEB2 GNB1 RPL39 PFKFB3 MORF4L1 ATP5MC1 USP47 CTNNA1 TRMT9B BTBD3 RPS21 NDUFC2 DMGDH RUNX1T1 KIAA0586 SNCB CRABP1 RASGEF1B P3H2 GSAP FRMD3 CHD7 ZSWIM6 KDM5B TEAD1 ZNF638 TRAPPC4 LARGE1 OCA2 ATP6V0B MAP7 S100A10 KAT6B CCBE1 NOVA1 MAN1A1 KCNIP4 CFL1 ACSL6 CADPS2 TTC3 SMC3 PACS2 EYA1 PACSIN1 FUT8 COX5A NEDD8 FAM171A1 SLC25A33 CDKN1C DERA MTHFD1L ANKS1B PTPRE PVALB PACS1 CACNG5 TANC1 GHR ADARB2 MYH9 GPR137C ZNF292 PCSK6 SDK2 DLG2 RPL8 DAPK1 CNR1 CSNK1A1 FAT1 TANC2 SLC25A27 TBC1D15 CHRM3 SRP14 RIT2 STMN1 GRIN3A PARD3B H1-5 KMT2E LCA5 MT-CO2 TEAD3 NCOA3 EIF1 RBM8A ZFY MBNL1 ACTB NHSL1 KDM3A DNM1 PON2 CRHR1 BAZ2B CLK1 SHC3 CADM3 P4HA1 IGF2BP2

Column: 41467_2026_72130_MOESM7_ESM.xlsx-HC_Likelihood_Test-gene_short_name
Genes (965): RPL6 PRTG SYNPO2 NDUFA13 CRTAC1 SNCAIP TMPRSS3 KCNJ3 ZNF586 ZFHX4 EPHA3 GRIA1 IGFBP2 ENOX1 GRIK1 SEZ6L PLEKHG1 TRPC1 GRB10 TAGLN3 PLEKHA6 TMEM52B TIAM1 BNIP3 RARB GALNT17 IGF1R TRIM36 RAD21 MTHFD1L JUN TMTC2 ARHGAP44 FJX1 NRSN1 PCCA CCNC DOCK11 KDM5D DOCK3 CACNB2 NPVF ISLR2 EPHA6 ZDHHC14 SPON1 HMGB1 PABPC1 CALM2 SOD1 CACNG7 E2F3 DERA CBLB DDAH1 CNOT2 KIDINS220 PRKD3 SCRG1 MAPK10 CRTC1 TRIM24 RBM3 FNBP1L SUCLG2 PHACTR1 CAMK2D SLIT2 GNAZ PUM2 ERC2 KLHL5 ANO4 SMARCA4 PDE4A PDE6H RAI14 SH3KBP1 GNG3 UBB LPCAT3 KIAA0586 CYP4X1 RERE EEF1G ECH1 HIP1 RASSF8 PCSK7 RPS4Y1 SUMO2 MAP1B ENO1 CRB1 FHIT VEGFA ST8SIA4 PDE3B RICTOR FRMD3 RASA3 AKAP13 PCSK5 CELF2 RASA1 RPSA TMSB10 FMN1 NR2F1 SYT4 GRPR PRAG1 MAMLD1 PHYHIPL HIPK2 SHANK2 CADM1 GNAO1 THSD7B KCND3 BEND6 CBFA2T2 GRIA4 EZH2 ATP5PF STAG1 IFT25 TGFB2 TMEM131L TEAD1 IGFBP4 KLF12 HS6ST1 PPM1A EEF1A2 CDH20 USP3 HMGB2 CALCR PLXNA4 SIPA1L3 MSI2 NCK2 PTGFR GSTP1 SEMA3A PPP2R3A EPHB1 KMT2A SCG2 PPARGC1B ALDH1A1 RPL15 ARRDC3 NDUFB2 COPE SANBR SNAPC1 KCNG3 NBEA NLGN4Y ATF7IP PTPN12 R3HDM1 ATOH7 CECR2 SMAD4 GPX4 HSPA12A ANKRD55 SLC7A6 RREB1 PDZD2 TMSB4X NRXN2 IL7 DAPK1 CNTN5 FARP1 MTUS2 SKAP2 RPL4 GTF2IRD1 CLEC2L RPL8 TSBP1 EIF3K MAP4K5 STMN1 LRP6 TRPM1 ELOB RPL10 PHF3 SNCA NDUFC2 PWWP3A SLIT1 RBM8A ATXN7L1 GLYATL2 SMC3 PPIP5K2 MTCL1 ZFP36L2 RPS14 EPB41L3 DEAF1 CACNA1D MAP2 MRPL20 ADAM11 PCDH15 ZFPM2 SIX6 SHTN1 H1-4 THSD7A FBH1 MTUS1 PROK2 AHRR SPAG9 TEX9 ARL4C PRDM6 CRABP1 SEC11C BLTP1 PGAP1 GPHN DUSP16 TMEM117 NCKAP5 TCERG1L PCDH9 IGSF9B EDIL3 MED12L CELF4 MT-CYB SOX11 ULK4 AKAP9 RPL28 MYL6 MAN1A1 RPLP0 TRPC5 SLC29A4 GPR137C CFAP20DC PSD3 DNAH11 CYP1B1 AK4 NDUFS6 PLPPR1 EIF4A2 EIF4G3 GRIA2 BEX3 CHMP2A CERS6 KLHL32 GNB3 KATNAL1 NCAN C11orf87 NEFL ZNF804A FOS MT-ND1 MACROH2A1 ATP5F1A USP9Y PEX5L LPL PREX2 NPPC ZFR2 ARHGAP12 CACNA1C RBBP8 FAM20A STAG2 NIPAL2 CSMD2 COL11A1 FOXA3 HMX1 ARID1A SLC2A13 SALL1 GNG2 ACTB DMTF1 PLN LARP1 KLHL29 NEDD8 MED13L XYLB SMAD9 TPPP3 SHISAL2A TRMT9B PDE8B CDH7 PGM2L1 MT-CO3 MTCL3 SYT7 NES PDK1 RPS6KA2 DYNLRB1 SDSL UBASH3B SLCO1C1 SMPX FOXG1 CUX2 CEP95 LRP8 MAPK8 CACNG3 PATE1 UBE2D2 TMEFF1 NCOA3 SLC25A5 CAMK1D ANKS1B NPAS3 RYR3 RUNDC3B RPS26 RPL7A PTPRD SPOCK1 UNC13A NRXN1 PDE5A PHC2 NECTIN3 HNRNPA1 UTRN AURKAIP1 DCHS2 SLC6A11 FAM222A TCF25 VSIG1 TBX5 PALLD CEP85L AUTS2 PFDN5 MAF ATF2 ONECUT1 CMTM6 KCNQ5 ZNF254 ATP5MJ RPL39 KIAA1217 PCDHB2 DENND1B TSPAN18 TMPO RPS6 BTG1 MUC19 PLA2R1 ADGRB3 FBLN1 ZNF91 KCNC2 RBFOX1 ZSWIM6 POU2F2 TSHZ2 DNAH14 STC2 DAB1 WNT10A MTX2 ASAP1 RASGEF1B HS3ST3B1 EFNA5 MARK4 SOX5 ADAMTS18 WWC2 NRP1 EPHB2 SRSF7 MT-ND3 EMB SAMTOR NFIA KMT2C MDH2 CLK1 MSH4 MAP7D2 FAT3 CD9 LRRTM4 SIPA1L1 CDKN1C VASH1 LAMTOR5 EDF1 KCNN1 ZFY KCNT2 CTNNA2 KIF2A KLF7 PLCB4 ID2 KCNK1 KALRN EFCAB13 ESRRG BRIP1 NTRK3 SAMD12 ZNF292 PHF14 RETREG1 C1orf87 KIF3C NPAS2 PRICKLE2 FOXD1 PAK3 BBS9 CABP1 ARID1B OSBPL10 SEC61B MIF AK9 DSP SLCO1A2 RNF157 MSANTD4 MAP3K6 RIMS1 CHD7 MAP3K1 BCAT1 TOX PIAS1 TIGAR JAZF1 CACNA2D1 STK32B NAALAD2 ZBTB20 APAF1 HS6ST3 STAU2 RPS29 GRK4 AUH GPR179 ABLIM1 EFNB2 ASPA CLMN TOM1L1 ESRRB RABGEF1 ZIC1 H1-5 PCDH11Y SOSTDC1 RTN4RL1 TKTL1 ZC2HC1A KTN1 CSMD1 TJP2 PSIP1 CHST8 IL17RA LGR4 CDH4 TTC21B PROX1 PLOD2 SDK1 RNASEK PAFAH1B3 CXXC5 VOPP1 NRG3 CCBE1 SLC39A10 RNFT2 H1-3 SCRT2 PSMA4 CDC14B DDX5 LRAT TMEM54 PAK1 GPM6A KCNN2 BCL11A KCNQ3 TBL1X PPM1H SPIDR FZD3 LYPD2 EEF2 BAZ2B MAP3K13 MYO10 SLC24A2 ZFC3H1 MAP4K3 RCVRN KLHL24 ADAM19 MDK FRMD4A SNCG PLCXD2 AKAP6 POU6F2 NFASC SEPTIN8 TNRC6A PTGDS RUNX1T1 TTN FAM162A MT-CO1 PDS5B NACA SEMA4D MAB21L1 NR6A1 GRK3 SHPRH COL13A1 SMPD3 PRR16 PVALB EGFR PDZK1 TENM3 SLC35F3 DENND2A SUSD4 SH3RF2 P4HA1 PLIN1 CTTNBP2 RAPGEF2 ZNF302 CNTNAP2 DLGAP1 MEGF10 HES1 IGF2BP2 TNFAIP3 SMARCA5 NAV2 PARK7 EIF1 NRIP1 PLXDC2 RPS21 GNB1 SULF2 TMEM200C NME1 CHRNA4 ASIC2 NLGN4X CAMK4 PNRC1 MT-ND4 CHD1 PCP2 RAP1GAP ROBO1 NCCRP1 SORBS1 BEX1 H1-2 PCP4 LHFPL2 CNR1 ATP5MC3 PTPRG NALCN DBI CLCN3 KDM5B SNX8 ZNF704 TENM4 DCC DYNC2H1 RPL3 ADAMTS17 ST6GALNAC3 PBX1 LPP ZEB2 TXNIP GMDS FDFT1 HIBADH ARID4B EEF1B2 DNM1 SNTG2 SH3BP4 ARID2 CCSER1 NEFM LIN7A DLGAP4 COCH DPY19L2 GNAI1 ATOSA GAPDH ATP2B2 EPC1 ANKRD29 TNR TRPM3 EFCAB7 TXNDC16 TMEM200A ZNF84 MT-CO2 ONECUT2 KAT6B NDUFA11 MPPED2 PACSIN1 PPP2R2B SORL1 OPCML PHIP COXFA4 ATP5MC2 KMT2E SOBP H3-3A PELI1 SH3PXD2A STON2 PDLIM5 GALNT13 PDE10A LRBA CDH12 SLC23A2 APLF NKAIN4 ARHGAP32 KDM1A CRIM1 GNG4 NMNAT2 KCND2 VSX1 PRUNE2 DDX3X TNKS UCHL1 RORA APPL2 PTMA SNX29 TGFBR3L SYNE2 PCDH10 CSGALNACT1 PRELID2 PRKD1 ZEB1 FAM171A1 HLTF TMEM45A FRRS1L CDH2 CPNE4 UBE2E3 SPRED2 SLC44A5 UHRF2 HIVEP2 GRID2 ACOT7 PRKCA CALCRL NTM VCAN EBF1 NAV3 RBP1 MEGF11 SAP30 MLC1 TMA7 OCA2 PTPRJ DACH1 HDHD5 MBNL1 DNM2 GRIN3A SETBP1 CPEB2 CLASP2 PTGER3 KANSL1L NCAM2 RIPPLY3 HNRNPU DAPL1 CCDC141 C1QTNF7 CACHD1 SLC25A24 HK2 MCC CCDC88A CACNG2 ATP6V1F PHLDB2 ATE1 LUM KIF16B CNTN3 BAHCC1 H4C3 TOP2B SLAMF6 RDH10 SLC16A12 PCBP1 SDK2 NDFIP1 NHS GAS7 TTLL7 SV2A HLCS STK24 NIPBL ATP8A2 GRAMD1B TRIO CASTOR2 KANSL1 LARGE1 CHRM3 PPFIA2 SLC4A5 USP47 CEP170 LIN28B ITGB5 SAMD3 MAOB ZNF516 DOC2B DLG2 CFL1 KLHL1 ASMTL EEF1A1 ATP2B1 PRDX2 NF1 CD47 RALGAPA2 DCLK1 PEBP1 FSTL4 SLC5A8 UQCRH NDUFAF2 SCD KCNMA1 MAP7 CTNNA1 SLC47A1 POLR2G CYCS EML6 PCMTD1 SLC16A3 SLC25A33 DPP6 PITPNM2 TRIM67 VTN RHO NSMCE4A S100A10 CHRDL1 GATAD2A MYEF2 C14orf39 TRIB1 KCNIP4 VPS28 GDI1 SLC67A2 RHBDL3 TEAD3 NSG2 APBB2 PTF1A TANC1 ANK3 MADD VSTM2L ANKRD36B MAGED2 PHF20L1 ASXL3 FAM78B NXPH1 SLC22A17 PRDX5 PRDM13 CRMP1 ASTN2 CADPS2 CAMK2B ADARB2 LRP2 ATP5F1E RFX3 UBE2K ELAVL2 RAN KIRREL1 ARGLU1 ZNF208 FAM222B UNC5D RIT2 LNP1 PDE3A HMCN1 PTPN4 DMGDH CCND1 PDGFC SLC2A11 KCNJ6 MBD5 GJA10 NOS1AP RAB11FIP4 NDUFB8 CD14 HCRTR2 WDR86 TBCB TCF4 SHISA6 ARHGAP28 PTPRM ELAPOR2 MT-ND2 TANC2 IL17RD MYL12B OLFM3 NAIP LRP1B HSBP1 RAB3B TLE3 SCG5 CSRNP3 TUBA1A MT-ATP6 EGR1 DPYSL3 GPR158 ATP5F1B IL11 FABP7 NPL NOL4 ZNF385D ATP6V0B CASZ1 PIK3CA YWHAB TRPS1 CALM1 FAM135A SEPTIN7 BCL11B YPEL2 RYR2 ZNF98 P2RY14 MGARP OSBPL8 NCAM1 XRRA1 ZNF638 MTCH1 GABRB3 LHFPL6 FGD6 GHR TET1 UTY CLIC4 GRIP1 H4C5 GRK5 FBXL7 LAMP5 KIAA1958 SAT1 PTPRF COX4I1 CLVS2 CDON PPIA VGLL4 PARD3B FTL NWD2 IER5L SEMA5A EIF4A1 CEP41 PAXBP1 CDH13 SLC25A27 ITGB8 PFKFB3 PFKP PTPRS BRWD1 CACNA2D3 PSMB3 SRP14

Column: 41467_2026_72130_MOESM7_ESM.xlsx-MG_Location_Model-gene_short_name
Genes (1170): TENM4 FBN2 CHST9 THSD7A ANKRD13C GREB1 PDE3A PDE1C CHSY3 MTNR1A PCNX1 SPRED1 PRKACB RIMBP2 VPS13C THADA FSIP2 BICD1 LRRC1 NAALAD2 DAPK1 BMPR1B ARHGEF2 MARCKSL1 MEIS2 PHLDB1 PDE10A SYNPR OVCH1 DBI PPP1R1B SPP1 ARHGEF12 NHSL1 FSTL4 KHDRBS2 CRYAB TMCC3 MAB21L1 ERBB4 RGS22 PCDH7 STOX2 BCAS3 RDH11 MAEL GUK1 MDFIC EEF2 DENND4C CNTN1 SCAF8 PIP5K1B FJX1 TLE4 GLIPR1L1 MN1 ARHGAP12 GRID2 PCLO MT-CO3 PPFIBP1 PDLIM5 RARB ARGLU1 KRTCAP2 NCALD AGL MYH9 MAP2 NRCAM TCF7L1 ENTPD4 KLF3 CNMD EPB41L3 CNOT1 LFNG MYLK SMAP1 SCD5 CDH20 DDX3Y CNTN4 MT-ND4 KCNMA1 FADS2 SMCHD1 SPARC ELMOD1 EHD3 LRFN5 MPPED2 AP1S2 TXK UBR3 CA8 NFIB SPCS2 FILIP1L ETV5 SRGAP2 ARHGEF17 CRACD AFF3 ATP2B2 EDIL3 DYRK1A SGCZ ACSL6 UBTD1 ALPK2 FAT1 CCDC66 SLC6A1 MEF2C NRN1 RGS7 IGF2BP2 CRYM CLIP1 DIAPH2 OAF ARL17B DSEL GLI3 PER3 CDH23 PFKFB4 EPC2 SEMA3E CACNA2D1 COX6A1 EPAS1 TRMT13 MTMR10 NUCLEOLIN ABCB11 COL5A2 SLITRK2 PCDH10 NEFL PLEKHA5 FNDC3A NFIX NCOA7 ID4 MACF1 CYRIA TANC1 TSN PID1 EPHX1 PNRC2 SPSB4 RASA1 C5orf46 NF1 RASGEF1B ADGRG7 IFT88 TMEFF1 DLGAP1 MID1 ZC3H6 RHEX CRB1 VAT1L SLC7A8 LUZP1 TOX ARHGAP21 MFGE8 RUNX2 PLAG1 PTTG1IP KIAA1217 CXADR APOE BLCAP SEMA5A MTTP PCCA PTGDS KMT2C G6PC2 RCN2 TRIM44 SLC44A2 ARHGAP28 EPB41L4A EFEMP1 NAV1 UNC13C ATF7IP2 NPAS2 CAMK1D CELF2 WIF1 PWWP3A MYO6 GYG2 EFNA5 SF1 GNAI1 USP34 PLCB4 MAML2 TMTC1 RNF130 SASH1 PNRC1 SCD ADGRA2 KCNQ5 COL24A1 CCDC85A GNG3 SLC44A5 HHIP MINAR1 STARD4 NOTCH2NLC SSR3 TUT4 OSBPL1A FCHO2 SORL1 PDE8B ILDR2 EGF WWC1 MAPT MFF TLL1 JAZF1 CD81 LGI4 MLLT1 PRKG1 SPRY2 GCA PCGF5 XKR6 MT-ND1 SLC13A5 WWOX DNAAF9 MAN1A1 DLGAP4 ST8SIA5 ELMOD2 ZFHX4 MYEF2 CHM BMP2K ANKRD18A FAM135B BEND4 SLC25A27 PDE4B PCNX2 DICER1 TMEM50A ATP1A3 RNF180 BCHE NIN CFAP298 STRADB MXRA7 CLGN SOX8 SYNDIG1 NIPAL2 GRIK2 GPR155 DSP NTNG2 SLN SLC8A1 JPT1 ESR2 GPR158 FHIT DCLK1 GABRA3 ZNF536 ANKUB1 FBXW7 MAN1C1 ZSWIM6 FBXO34 CGGBP1 CYP26A1 SCARB2 SNCA ITSN1 LATS2 SHROOM3 LGR6 SPTB FZD2 CCN2 GPM6B TMTC2 EEF1A2 KDM5B C10orf105 KIT HK1 GSK3B AOPEP DDHD1 FBLIM1 ST8SIA4 DNAJC1 DYNC1I1 CA2 ASPM SCUBE3 ITGB8 NXN MARCKS GNAT1 UQCRH GABRB1 CALD1 TMEM260 PER1 SPATA13 FYN LUM CASZ1 KLF6 PAFAH1B3 RIPOR2 TC2N FNIP1 CRIM1 LRRC4C ABI1 KCNA4 ADD3 LMO1 ANKRD44 TIAM1 MCCC2 GNG5 NPAS3 ATRNL1 DMTF1 TENM3 NOL4 AGFG1 H3-3A CDKN2C SOX6 TUBB2A NRK CDH2 CADPS2 NYAP2 RAB11FIP2 RCN1 FXYD1 PDGFC NTM IKZF4 SEMA3D PKDCC GRB14 DIP2C BOC CTH GAPDH GABRG3 CPE TEC NECTIN2 CEP70 FAP TMPRSS11D NAV3 SIX6 MT-ATP6 COCH GRIN3A DENND1A ZC2HC1A CDON AK5 NRIP1 COL11A1 SYT9 DMD WDR44 CTNNA3 NDFIP1 ANGPTL1 SEC11C SIPA1L3 APC2 PLCE1 HMGCS1 APLP1 MED27 CHL1 SH3PXD2B GNAI2 PRICKLE2 ATR GULP1 PTGER3 ARHGAP32 RAP1GAP CDK6 FGF12 NEGR1 HES5 USP9Y STS PTPRJ SLIT3 ZFP36L1 EXOC6B SLC38A1 PAPOLA SNX16 SET KCNMB4 ACSS1 CCDC85C MYB H1-2 ECEL1 HDAC9 WSB1 ROR2 LRRN1 TUBB3 DNER SYT10 ABLIM1 PDE9A IGSF9B NAP1L1 PLPPR1 MLEC BRD7 FZD5 JDP2 PROM1 TMEM215 TNFAIP8 TSPAN18 TPM1 ARPP21 NEFM CEMIP2 AVIL PSMG4 NOVA1 LEMD3 ZBTB7C GREB1L LAMP5 CIT MYL9 DUSP10 PXDNL CNKSR2 MAP1B CRABP2 MMRN1 CNTN3 SLC22A23 SORBS3 PMP2 SORCS1 ONECUT2 FKBP9 GAS1 DSG2 MT-ND5 NKAIN2 CDC42EP4 TUBA1B TMEM26 CNTNAP4 SPINT2 GPR137C SEMA3G ONECUT1 NHS AFF2 LCTL DDX10 KALRN SAT1 RAB11FIP3 RBFOX1 CCDC91 ELMO1 SETD5 MAP4 AFAP1L2 LPAR6 TSC22D4 PGM5 DIPK2A TMEM178B ELAVL4 NBAS PBXIP1 SIPA1L1 SEMA5B NR2E1 NR4A3 HIF3A STMN2 MOXD1 CD82 INSIG1 SEMA3A EGLN1 C14orf39 SLC16A2 LIPG TRIM13 MT-CYB CPAMD8 ITM2B MTFP1 CATSPERB BAMBI LGR5 EHBP1 FDFT1 APBB2 MRC2 DENND4A PTN PTPRT ADAM32 SLC43A2 B3GLCT UACA STXBP5L ZNF618 RNF152 NSG1 GATA3 VIPR2 EZR NR3C2 LEF1 PRPSAP1 DAAM1 EPHB2 PEG10 ABI3BP ATP2B4 TUBB NAV2 LAMB1 MTUS2 LYPD6 SYNE2 SORBS1 FAT3 EML6 BTG1 CPM RDH10 SNCG IQCJ-SCHIP1 MSMO1 SPHK1 MYO5B BLTP1 PDS5B HECW2 EEF1B2 RPL4 MSI2 AKAP12 PVALB LDLRAD3 PIEZO2 ARFGEF1 GRIA4 CD59 INTS8 SAMD5 LDHA FSTL1 RBMS2 PARVA STMN4 MAP3K5 PCDH11X PTCH1 ABCA4 EMID1 COXFA4L2 PRSS12 TBC1D5 NEK1 DEK ARHGAP10 NOTCH2NLA PXDN EEF1A1 LIMD1 SCLT1 ACOT11 RAB3B RAI2 ADGRB1 LRRC28 SLAIN1 NRG3 ZNF804A POU2F1 PLEKHG4B TOX3 ANO3 DNAH14 SIPA1L2 CDH7 NTNG1 TRIB2 HMX1 TNIK CNTNAP2 LRP5 DNAI1 CACNB2 NLGN4X PPP3CC FADS1 SSBP3 FRZB MED13L GOLIM4 HMGCR KLHL3 DYNC1LI2 SLC10A4 ABHD3 GK KANK1 PITPNA NETO2 POLR2J3 HIBADH PLD3 MACIR CDH12 TTC39B TLE1 PPIA IRX5 PDZRN3 SHOC1 APPL2 TRHDE FRMPD1 H4C3 TRPM3 MT-CO2 CPA6 PLEKHG3 FBXL4 CHD9 GPR162 TRIM71 FNDC3B VGLL3 ST6GALNAC3 ADCY2 TMEM106B PBX1 INA CD99 LIMCH1 RFTN1 UST MT-ND2 MFSD6 CACNA1B RFFL PAWR FER RAPH1 AFDN DSCAM AGRN GRIN2A TYW5 CACHD1 ADAMTSL1 LNPK FAM114A2 GNRHR CBLB CYP39A1 KCNA2 C12orf56 FGFBP3 CPQ ST3GAL1 ESR1 EYA1 KIF19 MAPK4 TRAPPC12 WWC2 RGS20 NWD2 ANKFN1 H2AC20 EPB41L2 TMEM181 FABP7 DYRK3 NLGN1 NREP ULK4 MAPK10 CKB ADAMTS18 SEZ6L2 PLXDC2 RSRP1 RASD1 WDR17 CCDC184 CFTR NKD1 PRR5L PRKCA CAP2 CTTNBP2 FTL KLHL8 EVA1C TMEM132D TMSB10 VASH1 RTN4 CCDC136 FAM13C FAM110B PSD3 KLHL4 CDH6 PTPRK SLC22A15 SHISA2 MIER1 CNTN6 SPTLC3 COL4A4 MPP7 BFSP1 HEY2 GRAMD1C ID3 APOLD1 TTYH2 CLVS2 PTPN4 VCAN SMAD2 SVIL BMAL1 PKIA NR2F1 TPPP3 PPM1E MROH7 LUZP2 MITF BBLN PATJ FZD8 CNOT6L RFXAP SLC3A2 PRKD1 OR2AT4 ST8SIA1 KIF4A RBP1 ARHGEF37 DSC2 RFX3 NLN NTRK3 ITGB1 MEST PLXND1 ELF2 RBP3 NOTCH2 SAMD9 P3H2 PCDH15 MOB3B SLC15A2 HSPA12A PUDP NCAM1 ARSJ RALYL EPHA3 BACH2 H1-4 FAT4 SLC30A10 NDST4 SLC25A4 GALNT15 GNGT1 RPS15A SYT4 CTBP2 CDKN1B TCP10L PTPRG MLLT3 RIMS1 COL1A1 ZNF385D FNBP1 OSTC OSTM1 GAREM1 TMX4 PRLR PBX3 PLEKHA1 DDIT4 PLPP2 SULF1 ARHGAP29 ARHGAP31 ESRRG PDIA6 CYB5B EPHA6 MEI4 CDS1 GPX3 NOTCH1 FIGN KIRREL1 COL9A2 UBE2D2 PAQR5 CYP7B1 DUSP16 HOOK1 SLC24A3 ABLIM3 GLT1D1 MT-CO1 GLIS3 DCC LRBA HHAT GPR137B KCNJ12 GPM6A PCDH19 PTPRQ EGR1 TAX1BP1 AMER2 ZBTB20 CDH11 RBPMS PKD2 TSC22D1 DIP2B SNCAIP NALF1 PTMA SERINC5 SYT1 PLAAT3 TUBA1A BAZ2B CADM1 PCDH17 NRXN1 COTL1 HES1 IGF2BP3 PALMD MKRN3 SHC3 WNK1 PLP1 BNIP3L BBS9 CDK14 KIAA1549L FAM13A DOCK11 IFT25 NFAT5 TASOR MAST4 KIF26B CRYBB3 QKI DGKB SLC6A11 FGFR2 WDFY2 COL8A1 MDGA2 CLNK ARHGAP18 GLRB FOXO1 CCND1 ROBO1 CGN SRSF9 KDR CLVS1 ELL2 PAK1 ABCD3 RAPGEF2 ANXA2 RGS3 CHD7 MTHFD2L TMBIM4 NIPBL NPVF DHRS9 SPTAN1 CNTLN GALNT3 FOXP2 SMAD9 ANKRD36 HNRNPU DGKH COL4A2 C1QTNF3 PCMTD1 REST IGSF11 SOX2 DTNA CDC50A ERBB3 FTO MALT1 NCOA1 CYBA STON2 PSTPIP2 E2F3 CXCR4 PRELP VRK2 SFSWAP DIO2 MYOM2 CPEB4 NR4A1 FLRT1 SPIRE1 CNKSR3 MLLT11 GLI2 DDAH1 H4C5 TPR IL15 WDR86 PEG3 BTRC ADARB1 MCF2L2 KCNH8 PPFIA2 HNRNPA3 SRGAP2C POU6F2 PDE6H RPLP0 SLITRK5 PPP1R1A TENT5A GPR176 PCED1B SBF2 LIX1 TMEM121 ANOS1 LMCD1 GPR37 ASPH SREBF2 ATRX EPHA7 RPL39 PDZD2 SELENOP FLT1 LDB2 CPLX3 GRN TMED2 MCL1 TSHZ2 BMP2 POLB ASAH1 PHLPP1 IGFBP5 CAMK2D GAP43 COLGALT2 HEY1 CADM2 FGF1 DENND1B NOS1AP CD44 MAGI1 ZFP36L2 NBEA HMGA2 DPYSL3 SPCS3 TF LHFPL2 HELLS GALNT17 KCNIP4 WASF1 BICDL1 HS6ST3 KLHL29 METRN MYCBP2 S100A10 TRH SDC2 ZIC2 TM2D3 CDCA7L DPP6 MAP7 EFNA2 HSPA8 FREM2 CFI COL6A6 PCM1 MAP3K4 NCK2 RECK CLRN1 BRWD1 MGAT4C ZNF638 FOXD1 JUN ANK2 MAMLD1 UCHL1 TOP2B CYP51A1 PCP4 FZD3 LRRC49 DTX4 CCN1 CTNNA2 RELN PLCL2 CCNH ADAMTS19 UTY AXL GRB10 RGS16 GALNT7 FAF1 LHX2 KIF21A COL4A1 FRRS1L PPP2R5C QDPR ENOX1 ESPN HSP90AA1 SLC60A2 EPHA5 WNT5B TMEM258 RPS6KA3 METTL24 CLASP2 UNC5C AKAP11 PRSS35 TRIM58 KLHDC8A CYP1B1 VWA5B1 NTN4 ANP32E MPZ PMEPA1 ZEB1 RHOT1 MGMT PSIP1 IDO1 PDGFD CADPS SNRPN USP48 DLEU7 ADAMTS6 SNX13 INPP1 PSEN2 RGS6 NNAT STK32B CSMD2 SFRP1 PDE5A LINGO2 PTPN13 SIK3 CREB5 RPSA RDX DNAJC13 SLCO5A1 MAF CPED1 PEAK1 LDLR COL4A3 L3MBTL4 TTYH1 ADHFE1 XRN2 FLVCR2 EFR3B DUSP22 IGF2BP1 MAMDC2 TMT1A
